Paper: PMC8342496
Gene lists read by software from the paper's tables and supplementary files (Rummagene). Names were converted to human gene symbols, whatever the organism studied; row order is not kept.

Column: 41598_2021_94979_MOESM1_ESM.docx-0-Gene; 41598_2021_94979_MOESM1_ESM.docx-2-Gene
Caption: duration for significant SNPs of extreme phenotype sampling study was showed on Supplementary Table **1**  Supplementary Tables
Genes (6): SFRP2, TNFRSF11A, WNT3A, TNFSF11, P2RX7, SPP1

Column: 41598_2021_94979_MOESM1_ESM.docx-3-Genes
Caption: duration for significant SNPs of extreme phenotype sampling study was showed on Supplementary Table **1**  Supplementary Tables
Genes (34): LRP1, IL1B, WIF1, SFRP4, SOST, SFRP2, DKK2, TNFRSF11A, WNT3A, IL17A, FRZB, LRP5, CCN6, WNT10B, IL1RN, DKK3, IL1A, FZD7, CASP1, CASP5, SPP1, TNF, SFRP5, IRAK1, VDR, IL6, SFRP1, TNFRSF11B, ALPL, TNFSF11, P2RX7, WNT7B, LRP6, DKK1
